Paper: PMC5819218
Gene lists read by software from the paper's tables and supplementary files (Rummagene). Names were converted to human gene symbols, whatever the organism studied; row order is not kept.

Column: 13104_2018_3250_MOESM5_ESM.xlsx-Annotations-node
Caption: understand the protein binding repertoire of ebv-sisRNA-1 and ebv-sisRNA-2, we used the program RBPmap [2**5**]  Additional file 5. STRING analyses of predicted RBPs. Results from STRING enrichment analyses of 81 RBPmap-identified proteins. Information includes annotations and enrichment data on biological processes, KEGG pathways, molecular functions, cellular components, InterPro, and Pfam
Genes (81): A1CF ANKHD1 CELF1 CELF4 CELF5 CELF6 CNOT4 CPEB2 CPEB4 DAZAP1 ELAVL1 ENOX1 ESRP2 FMR1 FUS FXR2 HNRNPA1 HNRNPA1L2 HNRNPA2B1 HNRNPC HNRNPCL1 HNRNPF HNRNPH1 HNRNPH2 HNRNPK HNRNPL HNRNPLL HNRNPM IGF2BP2 IGF2BP3 KHDRBS1 KHDRBS2 KHDRBS3 LIN28A MATR3 MBNL1 MSI1 NOVA1 PABPC1 PABPC3 PABPC4 PABPC5 PABPN1 PCBP1 PCBP2 PCBP3 PPRC1 PTBP1 RALY RBFOX1 RBM24 RBM28 RBM38 RBM4 RBM41 RBM6 RBM8A RBMS1 RBMS3 SAMD4A SART3 SFPQ SNRNP70 SNRPA SRSF1 SRSF10 SRSF2 SRSF3 SRSF5 SRSF7 SRSF9 TARDBP TIA1 TRA2A TRA2B U2AF2 YBX1 ZC3H10 ZC3H14 ZCRB1 ZNF638

Column: 13104_2018_3250_MOESM4_ESM.xlsx-Type_1-Protein; 13104_2018_3250_MOESM4_ESM.xlsx-1_vs_2-Protein_Type1
Caption: binding proteins (RBPs) that might directly interact. Both type 1 (NC_007605) and type 2 (NC_00933**4**)  Additional file 4. RBPmap of EBV W1s1W2s2. Human or mouse proteins predicted (RBPmap) to bind W1s1W2s2 RNA (see Fig. 2A) from the IR1 region of EBV. Results from both EBV type 1 and type 2 sequences are included as well as a comparison
Genes (79): A1CF ANKHD1 CELF1 CELF4 CELF5 CELF6 CNOT4 CPEB2 CPEB4 DAZAP1 ENOX1 ESRP2 FMR1 FUS FXR2 HNRNPA1 HNRNPA1L2 HNRNPA2B1 HNRNPC HNRNPCL1 HNRNPF HNRNPH1 HNRNPH2 HNRNPK HNRNPL HNRNPLL HNRNPM IGF2BP2 IGF2BP3 KHDRBS1 KHDRBS2 KHDRBS3 LIN28A MATR3 MBNL1 MSI1 NOVA1 PABPC1 PABPC3 PABPC4 PABPC5 PABPN1 PCBP1 PCBP2 PCBP3 PPRC1 PTBP1 RALY RBFOX1 RBM24 RBM28 RBM38 RBM4 RBM41 RBM6 RBM8A RBMS1 RBMS3 SAMD4A SART3 SFPQ SNRPA SRSF1 SRSF10 SRSF2 SRSF3 SRSF5 SRSF7 SRSF9 TARDBP TIA1 TRA2A TRA2B U2AF2 YBX1 ZC3H10 ZC3H14 ZCRB1 ZNF638

Column: 13104_2018_3250_MOESM4_ESM.xlsx-Type_2-Protein; 13104_2018_3250_MOESM4_ESM.xlsx-1_vs_2-Protein_Type_2
Genes (80): A1CF ANKHD1 CELF1 CELF4 CELF5 CELF6 CNOT4 CPEB2 CPEB4 DAZAP1 ENOX1 ESRP2 FMR1 FUS FXR2 HNRNPA1 HNRNPA1L2 HNRNPA2B1 HNRNPC HNRNPCL1 HNRNPF HNRNPH1 HNRNPH2 HNRNPK HNRNPL HNRNPLL HNRNPM IGF2BP2 IGF2BP3 KHDRBS1 KHDRBS2 KHDRBS3 LIN28A MATR3 MBNL1 MSI1 NOVA1 PABPC1 PABPC3 PABPC4 PABPC5 PABPN1 PCBP1 PCBP2 PCBP3 PPRC1 PTBP1 RALY RBFOX1 RBM24 RBM28 RBM38 RBM4 RBM41 RBM6 RBM8A RBMS1 RBMS3 SAMD4A SART3 SFPQ SNRNP70 SNRPA SRSF1 SRSF10 SRSF2 SRSF3 SRSF5 SRSF7 SRSF9 TARDBP TIA1 TRA2A TRA2B U2AF2 YBX1 ZC3H10 ZC3H14 ZCRB1 ZNF638
